Source: Rummagene, which extracts columns of genes from supplementary tables. Genes are given as human symbols even where the study used another organism, and not in the table's order.

Genes (42): ADCYAP1, ALDH1A1, ANK3, BDNF, CD9, CNR1, COMT, CPLX2, DISC1, DRD2, DTNBP1, FABP7, GABRB3, GAD1, GNB1L, GRIA1, GRIA4, GRIN2B, GRM5, GSN, HINT1, HSPA1B, HTR2A, KALRN, KIF2A, MBP, MOBP, NCAM1, NDUFV2, NR4A2, NRCAM, NRG1, PDE4B, PRKCA, RAB18, RELN, RGS4, SLC1A2, SNAP25, SYN2, TCF4, TNIK
Column: elife-17915-supp1.xlsx-1F-_Disease_Gene_Sets-Schizophrenia_Integrative

Genes (604): ABCG4, ABHD12, ACCSL, ACKR1, ACO1, ACOT6, ACSL4, ACSL5, ACTA2, ACTL7B, ACTN1, ADAMTS1, ADAMTS10, ADAMTS3, ADAMTS6, ADCY7, ADGRE1, ADGRE3, ADGRF4, ADGRL2, AFG2A, AHNAK2, AK9, AKAP9, AKT1, AKTIP, ALAS1, ALCAM, ALDH16A1, ALDH1L2, ALDH5A1, ALMS1, ALOX15, ALS2CL, AMZ1, ANAPC5, ANK1, ANKRD22, ANKRD50, ANO9, AOX1, AP2A2, AP3D1, APOL5, ARAP1, ARFGEF3, ARHGEF10, ARHGEF11, ARHGEF15, ARHGEF38, ARID1B, ARID2, ARRDC1, ARSL, ASAP1, ASH1L, ASTL, ASXL1, ATG12, AXL, BACC1, BAIAP2, BCAT1, BCORL1, BIRC6, BLTP1, BNIP5, BRPF1, BRSK1, BTNL2, C1orf185, CA10, CABIN1, CACNA1S, CAMK4, CANX, CAPN15, CAPN5, CAPN9, CARD6, CASP4, CBR4, CBX8, CCDC136, CCDC137, CCDC30, CCDC39, CCDC47, CCT8L2, CD14, CD163, CD163L1, CDCA7, CDCA7L, CDH5, CEACAM18, CELF2, CELSR3, CENATAC, CEP164, CEP290, CERK, CES4A, CFAP65, CHD4, CHMP2A, CHSY1, CIC, CIT, CLCN1, CLEC16A, CLEC3A, CLIC5, CLNS1A, CLPX, CLSPN, CMPK2, CNNM3, CNTN3, COG7, COL15A1, COL27A1, COL3A1, COL6A2, COX4I1, CR1L, CRYBG3, CSMD2, CSPG4, CTNNA2, CUL3, CUZD1, CYTH1, DAB2IP, DAGLB, DCHS2, DCST1, DDHD2, DDX10, DGCR2, DHX8, DICER1, DLG1, DLG2, DLL4, DMD, DNAH1, DNAH9, DNAJC6, DNASE1L2, DORIP1, DPEP2, DPM1, DPYD, DSCAM, DUOXA1, DUOXA2, DUSP15, DVL1, EDEM2, EEF2K, EFTUD2, EGFL7, EIF4ENIF1, EIF5, EMC1, EML6, EP300, EPB41, EPB41L1, EPC1, EPHA2, EPPK1, EPYC, ERBB2, ERF, ESAM, ESCO2, ESPN, ESR2, EVC2, EVI5L, EXD3, EXTL1, FABP4, FADS2, FAM13C, FAM3D, FARSA, FASTKD5, FAT4, FBXL18, FBXL19, FBXO31, FBXO39, FBXO7, FCGBP, FCGR3B, FHIP2A, FHIP2B, FKBPL, FN1, FN3KRP, FOXRED1, FSD1L, GDPD5, GFOD1, GIT1, GLI2, GLI3, GNAO1, GNB2, GNB5, GPR153, GPRIN3, GRID2, GRIN2A, GTF3C2, GTPBP3, GXYLT2, H1-4, H2AC11, H2AZ2, H4C9, HACL2, HAUS6, HAUS8, HECTD1, HIVEP3, HLA-C, HMGCR, HPS3, HSP90AA1, HSPA8, HTATSF1, HTR2A, HTR7, HUWE1, IER2, IFNAR2, IFT140, IFT81, IGFL2, IGSF22, IKBIP, IL36B, INO80, INPP5A, INSRR, INTS10, INTS6, IQSEC3, IRS1, ITGA6, ITM2B, ITM2C, ITPR1, ITSN1, JARID2, KCNH6, KCNQ5, KCTD6, KDM2B, KDM5C, KIF13B, KIF14, KIF18A, KIF1A, KIF6, KLF12, KLHDC1, KLHL17, KLHL20, KMT2C, KPNA1, KRT15, KRT20, KRT25, KRT82, KXD1, LAMA1, LAMA2, LAMA4, LARP7, LCT, LENG1, LHX6, LIAT1, LIMD1, LIPK, LLGL2, LPAR3, LRP1, LRP4, LSM3, LUZP1, MACF1, MAGEC1, MAGT1, MAMDC4, MAML2, MAPK8, MARK4, MBTPS1, MED29, METTL14, MIF, MKI67, MOV10, MPG, MRC2, MTG2, MTOR, MUC17, MUC5B, MUC6, MYADML2, MYBPHL, MYH10, MYH11, MYH7B, MYH9, MYO18A, MYO18B, MYOF, MYOZ2, NALCN, NAP1L2, NBEA, NCKIPSD, NEB, NFASC, NHERF1, NIPAL3, NIPBL, NLRC5, NLRP1, NME8, NOS2, NOS3, NPRL2, NR0B2, NR2E3, NRIP1, NRXN1, NSD1, NUMA1, NUP210, NUP37, NUP42, NUP54, NVL, NXF3, NYNRIN, OBSCN, OR4C46, P2RY2, PAG1, PAPPA2, PAQR8, PAQR9, PARM1, PAX5, PBX1, PCDH10, PCDHAC2, PCNT, PCNX3, PDCD11, PDE3B, PDE4DIP, PDZD2, PEX1, PHC2, PHF19, PHF23, PHF7, PHLDB1, PI15, PIK3C2B, PIK3CB, PIK3R3, PITPNM1, PLA2G12B, PLCL2, PLEKHA6, PLEKHH1, PLXNA1, PMFBP1, PML, POGZ, POLL, POM121C, POMT1, PPP1R14D, PRDX6, PRELID3B, PRKCB, PRRC2A, PRRC2C, PRSS38, PRUNE2, PSAP, PSAPL1, PSG2, PSMD2, PSPC1, PTAFR, PTK2B, PTPN3, PTPRF, PTPRG, PTPRJ, PTPRM, PUF60, PYCARD, RAD54L2, RANBP6, RARG, RASGRP1, RASSF5, RB1CC1, RECK, RELN, RFX3, RGL2, RGS12, RHBDF1, RIF1, RIMS1, RPL5, RPUSD3, RRP1B, RUNDC3B, RYR3, SACK1C, SAFB2, SAMTOR, SAP30BP, SAXO6, SBNO1, SCN2A, SCRN1, SDF4, SEC31A, SGSM2, SH3TC2, SHANK1, SHKBP1, SHOX2, SHROOM1, SLC13A1, SLC17A1, SLC19A2, SLC25A12, SLC26A8, SLC4A8, SLC5A7, SLC6A17, SLC7A6, SMAD7, SMAP2, SMARCC2, SMTNL1, SND1, SOAT1, SON, SORBS2, SPAG9, SPATA22, SPDYC, SPEG, SPIB, SPOUT1, SPTBN5, SQLE, SRCIN1, SSBP3, SSH2, STAC2, STAG1, STAP2, STARD13, STK10, STK38L, STT3B, SULF2, SULT1B1, SYNE1, SYNGAP1, SYVN1, SZT2, TAF13, TAF1C, TAF7L, TAF9, TANC1, TANC2, TAS2R3, TBC1D10B, TBC1D14, TBXA2R, TCP11L2, TEKT5, TEP1, TEX15, TFAP2D, TFG, TGM2, TGM6, THBS1, THRAP3, TINF2, TLK1, TLR3, TLR5, TLR7, TM9SF3, TMEM201, TMEM219, TMEM87B, TNFAIP1, TNKS, TNRC18, TNRC6C, TONSL, TOP3B, TP53I13, TPR, TRAK1, TREM2, TRH, TRHR, TRPM1, TRRAP, TSHZ2, TSKS, TSNAX, TSPEAR, TSPOAP1, TSPYL2, TTC28, TTC4, TTK, TTN, TTPA, TUB, UACA, UBQLN1, UBR5, UFL1, UGT1A3, UNC13A, UNC13C, URB1, URB2, USF3, UTRN, VIRMA, VN1R4, VPS13A, VPS13C, VPS35L, VPS39, WARS1, WDR11, WDR64, WIZ, WRN, XIRP2, XKR6, XKR9, XPO7, XPOT, XPR1, YAE1, YARS1, YTHDC1, YWHAZ, ZBTB40, ZBTB45, ZC3H10, ZC3H6, ZDHHC5, ZEB1, ZFR, ZMYND11, ZNF133, ZNF229, ZNF326, ZNF407, ZNF426, ZNF445, ZNF480, ZNF518B, ZNF530, ZNF532, ZNF536, ZNF551, ZNF565, ZNF607, ZNF721, ZNF77, ZP4
Column: elife-17915-supp1.xlsx-1F-_Disease_Gene_Sets-Schizophrenia_De_Novo

Genes (56): ATP2A2, BCL11B, BRINP2, C11orf87, C12orf42, CA8, CACNA1C, CACNA1I, CACNB2, CLU, CNKSR2, CNTN4, CSMD1, CUL3, CYP26B1, DPYD, DRD2, EPC2, ERCC4, FUT9, GALNT10, GPM6A, GRAMD1B, GRIA1, GRIN2A, GRM3, HCN1, IGSF9B, IMMP2L, KCNV1, LRRIQ3, LUZP2, MAD1L1, MAN2A1, MEF2C, MMP16, NLGN4X, PJA1, PLCH2, PODXL, PRKD1, RIMS1, SATB2, SLC39A8, SNAP91, SNX19, TBC1D5, TCF4, TLE1, TLE3, TMTC1, TRANK1, TSNARE1, ZNF536, ZNF804A, ZSWIM6
Column: elife-17915-supp1.xlsx-1F-_Disease_Gene_Sets-Schizophrenia_GWAS

Genes (61): AGAP2, AHI1, BACH2, BATF, CARD11, CD226, CD40, CD5, CD58, CD86, CDC37, CLEC16A, CYP24A1, CYP27B1, DDAH1, DKKL1, EVI5, GPR65, HHEX, HLA-DRB1, IL12B, IL22RA2, IL2RA, IL7R, INAVA, IRF5, KIF21B, MAF, MALT1, MANBA, MAP3K14, MAPK1, MERTK, MMEL1, MPV17L2, MYC, NCOA5, NDFIP1, PKIA, PLEK, PTPRK, PVR, RGS1, RGS14, RPS6KB1, SAE1, SH2B3, SLC30A7, SOX8, SP140, STAT3, SYK, TAGAP, TMEM39A, TNFRSF1A, TNFSF14, TTC34, TYK2, ZBTB46, ZFP36L1, ZMIZ1
Column: elife-17915-supp1.xlsx-1F-_Disease_Gene_Sets-Multiple_Sclerosis

Genes (21): ASH1L, BCKDK, BST1, CCDC62, DLG2, FAM47E, GCH1, GPNMB, HLA-DQB1, INPP5F, LRRK2, MAPT, MCCC1, NUCKS1, RIT2, SIPA1L2, SNCA, STK39, TMEM175, TMEM229B, UBOX5
Column: elife-17915-supp1.xlsx-1F-_Disease_Gene_Sets-Parkinson_s_disease

Genes (169): A2M, AADACL2, ABI3BP, ADAM33, ADGRL1, ADGRV1, AFF4, AGK, AGO1, AK5, ANK3, ANKRD35, AREL1, ARHGAP45, ATP2B4, BCORL1, BLTP2, BRD1, BTN1A1, C2orf42, CAPN10, CASK, CCDC14, CD151, CERS6, CHRND, CPZ, CSDE1, CSMD1, CYP1A2, CYP4F3, DBNL, DICER1, DISC1, DNAH11, DNAH5, DNAH9, DNMT3A, DXO, DYNAP, EBAG9, EFR3A, EMC4, EPHB2, ESS2, FAM8A1, FBH1, FBXL6, FCRL6, FEZF2, FGD3, FREM3, GALC, GBP6, GNAS, GOLGA3, GON4L, GPR139, GREB1L, GRIK5, GRM7, GSE1, GTF2IRD1, H2AC8, HIGD2A, IKBIP, IL1R2, IL20RB, IQGAP3, ITGA11, ITSN2, JCAD, KANK1, KATNAL2, KATNIP, KMT5B, L3MBTL1, LCN10, LLGL1, LRP1, LRRIQ1, LTBP1, MADD, MARK2, MDN1, MEGF11, MMP8, MPHOSPH8, MR1, MTCL3, MTMR2, MTMR9, MYB, MYH9, MYO7B, NAPRT, NAV2, NBEAL1, NCAPD2, NF1, NLRP11, NLRX1, NPFFR2, NR2F1, NSUN7, OR5AC2, OR6N2, PGAP6, PHF3, PLOD3, POPDC2, PPM1D, PPP2R1B, PRCP, PTK7, RAB2A, RFX2, RFX8, RIC1, RNF38, ROS1, RPRD1A, SCARB2, SCN2A, SCP2, SEC22C, SEMA4G, SHANK2, SLC17A3, SLC22A9, SLC26A5, SLC30A5, SLC6A1, SLC6A13, SLC8A3, SLCO1C1, SLFN5, SMC3, SNAPC5, SNRK, SORCS1, SPAG17, SPATA31F1, SRGAP3, SUPT16H, SV2B, TAS2R3, TCERG1L, TCF7L1, TECTA, TET1, TJP3, TPK1, TRIO, TROAP, TRPM7, TRRAP, TSPYL5, TUBA1A, TUBG1, TUBGCP5, UNK, USP18, USP46, WDR4, YME1L1, ZFP69, ZNF213, ZNF335
Column: elife-17915-supp1.xlsx-1F-_Disease_Gene_Sets-Autism

Genes (17): BUB3, C9orf72, CPZ, DISC1, ENPP1, EXO1, LAMA3, LHFPL6, NLRP4, NTNG1, PIWIL2, STK36, STX17, SUN3, TBC1D5, USP6NL, ZSWIM7
Column: elife-17915-supp1.xlsx-1F-_Disease_Gene_Sets-Amyloid_Lateral_Sclerosis

Genes (10): ABCA7, APOE, BIN1, CD2AP, CD33, CLU, CR1, MS4A4E, MS4A6A, PICALM
Column: elife-17915-supp1.xlsx-1F-_Disease_Gene_Sets-Alzheimer_s_disease

Genes (73): ABCA13, ABCC8, ACO1, ALG13, ARFGEF2, ARMC9, ASH1L, ATP7B, C15orf40, CAMK2G, CCDC15, CCNT1, CERT1, CFAP61, CLRN3, CNGA3, CTNNB1, DYNC1H1, EEF1A2, EFS, ERMP1, FHDC1, FRAS1, GATAD2B, GPR84, GRIN2A, GRIN2B, HADHA, IGSF3, KCNA3, KIF5C, KRT32, LRP1, LRP2, MEP1B, MFAP3, MIB1, MTF1, MYH2, MYT1L, NEK1, NEK5, NTRK3, OSBPL9, PDHA1, PHACTR1, PHIP, PIGR, PPP2R5D, PROX2, PSMA7, RAPGEF1, RB1, RBL2, SCN11A, SCN2A, SLC6A8, SYNGAP1, TANC2, TCF4, TNPO2, TRIO, TUBA1A, TUSC3, USP8, UTP14C, WAC, WDR73, ZFYVE16, ZMYM6, ZNF292, ZNF540, ZNF831
Column: elife-17915-supp1.xlsx-1F-_Disease_Gene_Sets-Intellectual_Disability

Genes (336): ABCA13, ABI2, ACACB, ACKR1, ACRBP, ACTL7B, ACTN4, ADAM18, ADAMTS7, ADAMTSL1, ADCY10, ADCY5, ADGRB3, ADGRE1, ADGRF3, ADGRF5, ADGRL2, ADGRV1, ADNP2, AGAP2, AGL, AK1, ALMS1, ANK2, ANO5, AP3D1, APOB, AQR, ARHGAP21, ARHGAP30, ASB14, ATP10D, ATP12A, ATP1B1, ATP2C2, B9D1, BAAT, BCHE, BCL11A, BCL6, BEST3, BICRAL, BIRC6, BRD4, C1orf146, C2CD3, CACNA1D, CACNA1G, CACNA1S, CACNA2D3, CAD, CAMSAP1, CAPS, CATSPERG, CBX4, CDC34, CDHR3, CFAP74, CGNL1, CIT, CLCA2, CLCN7, CNGB1, CNOT2, CNOT6, CNPY2, COLEC12, CPA4, CPLANE1, CSAD, CSTA, CSTF2T, CTTNBP2, CYP4F12, CYP4Z1, DCAF11, DCAF4L2, DCAF5, DDB1, DENND5B, DHX9, DIP2A, DIP2C, DLL1, DNAH10, DNAH2, DST, DUSP14, DYRK1A, ECI2, ECM2, EFCAB5, EFCAB6, EGFR, EIF3G, EIF4A1, EIF5A2, ELAPOR1, ELOVL1, ELP1, EMILIN2, ENPP2, EP400, EPHA1, EPHX2, ERP44, EYS, FAM120B, FAM177B, FAM91A1, FBN1, FCGBP, FLG, FMO3, FREM3, G3BP2, GABRB3, GALNT17, GALNT18, GALNT9, GCN1, GIMAP8, GLRA2, GNS, GOLGA4, GORASP2, GPRASP1, GRM5, GSKIP, GTF3C1, GYPE, H4C5, HDAC2, HDAC9, HECTD1, HERC1, HMGXB3, HNRNPUL1, HRH2, HSD3B1, HSPA4, ICA1, ICE1, IFIH1, IFITM2, IFNA4, IGSF10, ITGA3, ITGA7, ITPR1, JUP, KCNC1, KCNH3, KCTD20, KDM6B, KIAA0232, KIF18A, KIRREL2, KIRREL3, KMT2E, KMT5B, LAMB2, LAMB3, LDLR, LIX1, LMTK3, LRP2, LRRC31, LRRC40, LUZP1, LVRN, LZTR1, MAN2C1, MAPK13, MBNL1, MCOLN3, MED13L, MFRP, MPO, MROH7, MTMR6, MUC17, MUC2, MUC4, MUC5B, MYO9B, MYOM3, NCOR1, NEB, NEK4, NFIA, NIBAN2, NOD2, NR3C2, NRXN1, NUAK1, NUP133, OR52E6, OR5M9, OTUD7A, OXCT1, PAFAH1B2, PAOX, PAX5, PBLD, PCDHA13, PCOLCE, PDE4B, PDE4DIP, PDGFD, PDLIM1, PEX5L, PFKM, PHF2, PIK3R2, PLD5, PLEKHA4, PLEKHA8, PLXNB1, PLXNB2, PM20D1, PNISR, POGZ, POU3F4, PPIP5K2, PPP1R15A, PPP1R26, PPRC1, PRAMEF12, PROS1, PRSS55, PTMS, PTPRM, PTPRN2, PXDN, PYHIN1, RAB2A, RABL6, RAD21L1, RBM20, RBM27, RDH8, RELN, RETN, RFWD3, RHOT2, RIC8A, RIMS1, RIPOR3, RNPEPL1, RO60, ROBO1, RPL21, RPS6KB2, RPTN, S100G, SASS6, SBF2, SCN2A, SCUBE2, SDHA, SEC16A, SEC24D, SETD5, SF1, SH2B1, SH3RF3, SH3TC2, SLC22A23, SLC25A29, SLC25A39, SLC2A10, SLC33A1, SLC4A2, SLC5A1, SLITRK5, SMAD2, SMARCC2, SND1, SNX5, SPANXD, SPATA13, SRCAP, STK11, SWAP70, SYPL2, TAF6L, TANC2, TBC1D23, TBC1D2B, TEKT1, THBS3, THSD7A, TMEM178A, TMEM41A, TNIK, TNRC6C, TOP3B, TPR, TRDMT1, TRIM17, TRIM23, TRIM6, TRIP12, TRPV5, TSEN2, TTN, TUBAL3, TXNDC5, UBE3C, UBN2, UNC80, UPF3A, USP24, UTP20, VCP, VCPKMT, VNN1, VPS13B, VPS18, VPS4A, WDFY3, WDFY4, WDR55, ZFYVE26, ZMAT5, ZMYND11, ZNF117, ZNF214, ZNF337, ZNF33A, ZNF366, ZNF404, ZNF445, ZNF594, ZNF860
Column: elife-17915-supp1.xlsx-1F-_Disease_Gene_Sets-Autism_De_Novo

Genes (54): ADAMTS17, ADCY9, ASAP2, BLNK, BLTP1, BSND, CACNA1I, CBX5, CELSR2, CHEK2, CLTCL1, CNDP2, CRYBG3, DCDC1, DNMT1, DTX1, EMSY, FIBIN, FILIP1, FLAD1, FNDC9, FRY, GLIPR1L2, GLS, HIF1A, HIVEP1, INTS1, ITGA3, KCNU1, LAMA2, LDLRAD4, MIOS, MKI67, MYH9, N4BP2L2, NCAN, NCOR2, NEB, NUP214, RAD54L2, RBBP5, RUNX3, SERPINI1, SLC18A2, SLC25A1, SLIT2, SLIT3, SNX31, ST3GAL6, TENM1, TLK2, TOR1AIP1, UPF2, VPS11
Column: elife-17915-supp1.xlsx-1F-_Disease_Gene_Sets-Schizophrenia_Gulsuner

Paper: PMC5595438 (part 2 of 2)
